Gene lists read by software from the paper's tables and supplementary files (Rummagene). Names were converted to human gene symbols, whatever the organism studied; row order is not kept.

Genes (14): CAVIN2, CLU, GNG11, GUCY1B1, H2AC6, H2BC21, LGALSL, MAP3K7CL, P2RY12, PRKAR2B, THBS1, TREML1, TUBB1, XK
Column: 13019_2026_4545_MOESM1_ESM.xlsx-Supplementary_Table_2-Additional_table_2_List_of_Differentially_Expressed_Tumor_-_Related_Genes_DE_-_TPRGs

Genes (37): ADA, AHCY, AHNAK, AKR1C4, ATF6B, B2M, BATF, CALML3, CD19, CDK1, CDK2, CLIC1, CRLF2, CXCL12, CYP27A1, DBI, DCLRE1B, DUSP29, FOSB, GPD1, GPN3, HLA-A, HOMER1, IFNL2, IL12B, IL1RN, ITM2A, LIG3, LTBR, MRPL18, MRPL51, MS4A3, NFYB, NGFR, RAN, SLC10A7, ZNF830
Column: 13019_2026_4545_MOESM2_ESM.xlsx-Sheet1-Additional_table_1_T_Cell_Proliferation_-_Related_Genes_TPRGs_for_AS_Biomarker_Analysis

Paper: PMC13656700
